Paper: PMC13654940 (part 3 of 3)
Source: Rummagene, which extracts columns of genes from supplementary tables. Genes are given as human symbols even where the study used another organism, and not in the table's order.

Column: 42003_2026_10190_MOESM5_ESM.xlsx-brain_SN_SynGO-your_genelist_input_1
Genes (1354): AAK1, ABHD17A, ABHD17B, ABHD17C, ABHD6, ABI1, ABI2, ABI3, ABL1, ABLIM1, ABLIM3, ABR, ACAN, ACHE, ACTB, ACTBL2, ACTG1, ACTN1, ACTN2, ACTN4, ACTR2, ACTR3, ADAM10, ADAM22, ADAM23, ADCY1, ADCY8, ADCYAP1, ADD1, ADD2, ADGRA1, ADGRB1, ADGRB2, ADGRB3, ADGRL1, ADGRL3, ADORA1, ADORA2A, ADRA2A, ADRB1, AFDN, AGAP1, AGAP2, AGO2, AGRN, AKAP1, AKAP12, AKAP5, AKAP7, AKAP9, AKR1A1, AKT1, ALDOC, ALK, ALS2, AMOT, AMPH, ANK3, ANKS1B, ANO1, ANO2, ANO6, ANP32E, ANXA1, ANXA5, AP1B1, AP1G1, AP1M1, AP1S1, AP1S2, AP2A1, AP2A2, AP2B1, AP2M1, AP2S1, AP3B2, AP3D1, AP3M1, AP3M2, AP3S1, AP3S2, APBA1, APBA2, APBB1, APH1A, APLP2, APOA4, APOE, APP, APPL1, ARC, ARF1, ARF4, ARF6, ARFGAP1, ARFGAP3, ARFGEF2, ARHGAP12, ARHGAP22, ARHGAP32, ARHGAP33, ARHGAP39, ARHGAP44, ARHGDIA, ARHGEF2, ARHGEF7, ARHGEF9, ARL6IP5, ARL8A, ARL8B, ARPC1A, ARPC2, ARPC3, ARPC5, ARPC5L, ARRB1, ARRB2, ASAP1, ASIC1, ASIC2, ATAD1, ATG16L1, ATG5, ATG7, ATG9A, ATM, ATP1A3, ATP2B1, ATP2B2, ATP2B4, ATP6AP1, ATP6AP2, ATP6V0A1, ATP6V0C, ATP6V0D1, ATP6V1A, ATP6V1B1, ATP6V1B2, ATP6V1C1, ATP6V1D, ATP6V1E1, ATP6V1F, ATP6V1G1, ATP6V1G2, ATP6V1H, ATP8A1, AVP, BACE1, BAIAP2, BAIAP3, BCAN, BCAS1, BCL11A, BCL2L1, BCR, BDNF, BEGAIN, BIN1, BLOC1S1, BLTP1, BRAF, BRINP1, BRSK1, BSN, BTBD8, BTBD9, C1QA, C1QB, C1QC, C1QL3, CABP1, CACNA1A, CACNA1B, CACNA1C, CACNA1D, CACNA2D1, CACNA2D2, CACNA2D3, CACNB1, CACNB2, CACNB4, CACNG2, CACNG3, CACNG4, CACNG5, CACNG7, CADM1, CADM2, CADM3, CADM4, CADPS, CADPS2, CALB1, CALB2, CALCRL, CALM2, CALR, CALY, CAMK1, CAMK2A, CAMK2B, CAMK2D, CAMK2G, CAMKV, CANX, CAP1, CAP2, CAPN1, CAPN2, CAPRIN1, CAPZB, CARMIL3, CASK, CASKIN1, CASP3, CASR, CBLB, CBLN1, CBLN2, CBLN3, CBLN4, CC2D1A, CCK, CD2AP, CD44, CD47, CDC42, CDH10, CDH11, CDH13, CDH2, CDH6, CDH8, CDK16, CDK5, CDK5R1, CDK5R2, CDKL5, CELSR3, CFL1, CHD4, CHMP2B, CHMP4B, CHRM1, CHRM2, CHRM3, CHRM4, CHRNA4, CHRNA7, CHRNB2, CHRNB3, CLASP2, CLCN3, CLMP, CLPTM1, CLSTN1, CLSTN2, CLSTN3, CLTB, CLTC, CLU, CNIH2, CNIH3, CNKSR2, CNN3, CNNM2, CNR1, CNRIP1, CNTN1, CNTN2, CNTN5, CNTN6, CNTNAP1, CNTNAP2, CNTNAP4, COMT, CORO1A, CORO1B, CPEB3, CPEB4, CPLX1, CPLX2, CPLX3, CPNE4, CPNE6, CPNE7, CPSF2, CPT1C, CRELD1, CRH, CRHR1, CRIPT, CRK, CRKL, CRMP1, CRTAC1, CRTC1, CSNK2B, CSPG5, CTBP1, CTBP2, CTNNA2, CTNNB1, CTNND1, CTNND2, CTSD, CTTN, CTTNBP2, CUL3, CXADR, CYFIP1, CYFIP2, CYLD, CYTH1, CYTH2, DAAM1, DAB1, DAG1, DAGLA, DAPK1, DBN1, DBNL, DCC, DCLK1, DCX, DDN, DDX3X, DGCR8, DGKB, DGKE, DGKI, DGKQ, DGKZ, DIAPH1, DIP2A, DIXDC1, DLG1, DLG2, DLG3, DLG4, DLG5, DLGAP1, DLGAP2, DLGAP3, DLGAP4, DMD, DMTN, DMXL2, DNAJB1, DNAJC5, DNAJC6, DNM1, DNM1L, DNM2, DNM3, DNMBP, DOC2A, DOC2B, DOCK1, DOCK10, DOCK4, DPP6, DPYSL2, DPYSL3, DPYSL5, DRD1, DROSHA, DRP2, DSTN, DTNB, DVL1, DVL3, DYNLL2, EEA1, EEF1A1, EEF1A2, EEF1D, EEF2, EFNB1, EFNB2, EFNB3, EFR3A, EGFR, EGLN1, EHD1, EIF1AX, EIF2B2, EIF2S1, EIF2S2, EIF3A, EIF3B, EIF3D, EIF3E, EIF3F, EIF3I, EIF3L, EIF4A3, EIF4B, EIF4E, EIF4G1, EIF4G2, EIF4G3, EIF5, EIF5A, EIF5B, EIF6, ELAVL1, ELAVL2, ELAVL4, ELFN1, ELFN2, ELMO1, ELMOD1, ENAH, EPB41L1, EPB41L3, EPHA4, EPHA7, EPHB1, EPHB2, EPN1, EPN2, EPS15, EPS15L1, EPS8, ERBB2, ERBB4, ERBIN, ERC1, ERC2, EXOC2, EXOC3, EXOC4, EXOC7, EZR, FAAH, FABP5, FAM107A, FAM171B, FAM81A, FARP1, FBXL20, FBXO2, FBXO45, FCHO1, FCHO2, FEZ1, FGA, FGB, FGFR1, FGG, FKBP1A, FLNA, FLOT1, FLOT2, FLRT2, FLRT3, FMNL2, FRMPD4, FRRS1L, FUBP1, FUS, FXR1, FXYD6, FYN, FZD1, FZD3, GABARAP, GABBR1, GABBR2, GABRA1, GABRA2, GABRA3, GABRA4, GABRA5, GABRA6, GABRB1, GABRB2, GABRB3, GABRD, GABRG2, GABRG3, GAD1, GAD2, GAP43, GAPDH, GDA, GDI1, GDI2, GIPC1, GIT1, GIT2, GLRA1, GLRA2, GLRA3, GLRB, GNA11, GNA13, GNAI1, GNAI2, GNAL, GNAO1, GNAQ, GNAS, GNAZ, GNB1, GNB2, GNB4, GNB5, GNG12, GNG13, GNG2, GNG3, GNG4, GNG7, GPC1, GPC4, GPC6, GPHN, GPM6A, GPR151, GPR158, GPSM2, GRB2, GRIA1, GRIA3, GRIA4, GRID1, GRID2, GRID2IP, GRIK2, GRIK3, GRIK4, GRIK5, GRIN1, GRIN2A, GRIN2B, GRIN2D, GRIN3A, GRIP1, GRIPAP1, GRK2, GRK3, GRM1, GRM2, GRM3, GRM4, GRM5, GRM7, GRM8, GRN, GRP, GSG1L, GSK3B, GUCY1A1, GUCY1B1, HABP4, HAP1, HAPLN1, HCN1, HCRT, HIP1, HIP1R, HNRNPA0, HNRNPA1, HNRNPA2B1, HNRNPA3, HNRNPAB, HNRNPD, HNRNPF, HNRNPH1, HNRNPH2, HNRNPK, HNRNPL, HNRNPLL, HNRNPM, HNRNPU, HNRNPUL1, HNRNPUL2, HOMER1, HOMER2, HOMER3, HPCA, HRAS, HSP90AA1, HSPA8, HTR1A, HTR2A, ICAM5, IGF1R, IGSF11, IGSF21, IGSF8, IL1RAP, INA, INPP4A, IQGAP1, IQSEC1, IQSEC2, IQSEC3, ITGA2, ITGA3, ITGA5, ITGB1, ITGB3, ITGB4, ITGB5, ITPKA, ITPR1, ITPR3, ITSN1, JAK2, KALRN, KCNA1, KCNA2, KCNA3, KCNA4, KCNAB2, KCNB1, KCNC1, KCNC2, KCNC3, KCNC4, KCND2, KCND3, KCNH1, KCNJ11, KCNJ2, KCNJ3, KCNJ6, KCNJ9, KCNK1, KCNK2, KCNMA1, KCNMB4, KCNN2, KCNQ2, KCNQ3, KCNQ5, KCNT1, KCTD12, KCTD16, KCTD8, KIF1B, KIF21A, KIF21B, KIF2A, KIF3A, KIF3B, KIF5A, KIF5B, KIF5C, KIFAP3, KPNA1, KPNA2, LAMA2, LAMA4, LAMA5, LAMB2, LAMP1, LAMP5, LASP1, LATS1, LGI1, LHFPL4, LIMK1, LIN7A, LIN7B, LIN7C, LINGO1, LINGO2, LMAN1, LPAR1, LRFN1, LRFN2, LRFN3, LRFN4, LRFN5, LRP1, LRP4, LRP8, LRRC4, LRRC4B, LRRC4C, LRRC7, LRRK2, LRRTM1, LRRTM2, LRRTM3, LRRTM4, LYN, LZTS1, LZTS3, MADD, MAGI1, MAGI2, MAGI3, MAL2, MAP1A, MAP1B, MAP1LC3A, MAP1LC3B, MAP2, MAP2K1, MAPK1, MAPK10, MAPK14, MAPK3, MAPK8, MAPK9, MARCKS, MARCKSL1, MARK1, MARK2, MCTP1, MDGA1, MDGA2, MECP2, MGLL, MIB1, MIB2, MINK1, MKLN1, MLF2, MOB4, MPDZ, MPP1, MPP2, MRTFA, MRTFB, MTOR, MYH10, MYLK, MYO5A, MYO6, MYO9A, NAE1, NAPA, NAPB, NAPEPLD, NAPG, NBEA, NCAM1, NCAM2, NCAN, NCDN, NCKAP1, NCKIPSD, NCS1, NCSTN, NECAB2, NECAP1, NECTIN1, NECTIN3, NEDD4, NEDD4L, NEDD8, NEFH, NEFL, NEFM, NEGR1, NEO1, NETO1, NETO2, NF1, NGDN, NGEF, NGFR, NLGN1, NLGN2, NLGN3, NOS1, NOS1AP, NOTCH1, NOTCH2, NPTN, NPTX1, NPTX2, NPY, NPY1R, NR3C1, NRCAM, NRG3, NRGN, NRN1, NRP1, NRP2, NRXN1, NRXN2, NRXN3, NSF, NSG1, NSG2, NSMF, NTM, NTN1, NTNG1, NTNG2, NTRK2, NTRK3, NUDT3, NUMB, NUMBL, NWD2, NXPH1, OGT, OLFM1, OLFM2, OPHN1, OPRM1, OSBPL2, OTOF, OXT, P2RX7, P2RY1, PABPC1, PACSIN1, PACSIN2, PAFAH1B1, PAK2, PAK3, PAK5, PAK6, PALM, PARK7, PARN, PCBP1, PCBP2, PCDH8, PCLO, PDE10A, PDE4A, PDLIM4, PDLIM5, PDXP, PENK, PFN1, PFN2, PGRMC2, PHACTR1, PHB1, PHB2, PHF24, PI4K2A, PIAS1, PICALM, PIK3C3, PIN1, PIP5K1C, PJA2, PLAT, PLCB1, PLCB2, PLCB3, PLCG1, PLCXD3, PLEKHG5, PLG, PLK2, PLPPR4, PLS3, PLXNA1, PLXNA4, PLXNB1, PLXNC1, PLXND1, PNKD, PORCN, PPA2, PPFIA2, PPFIA3, PPFIBP2, PPM1H, PPP1CA, PPP1CC, PPP1R1B, PPP1R9B, PPP2CA, PPP2R1A, PPP2R1B, PPP2R2A, PPP3CA, PPP3CB, PPP3CC, PPP3R1, PPT1, PRAF2, PRICKLE1, PRICKLE2, PRKACA, PRKAR1A, PRKAR1B, PRKAR2B, PRKCA, PRKCB, PRKCD, PRKCE, PRKCG, PRKCI, PRMT8, PRNP, PRR7, PRRT1, PRRT2, PRUNE2, PSD, PSD2, PSD3, PSEN2, PTEN, PTK2, PTK2B, PTN, PTPN1, PTPN23, PTPRA, PTPRD, PTPRF, PTPRN2, PTPRO, PTPRS, PTPRT, PTPRZ1, PUM2, PURA, PURG, QKI, RAB10, RAB11A, RAB11B, RAB11FIP5, RAB14, RAB18, RAB1A, RAB1B, RAB21, RAB26, RAB27B, RAB2A, RAB33B, RAB35, RAB3A, RAB3B, RAB3C, RAB4A, RAB4B, RAB5A, RAB5B, RAB5C, RAB6A, RAB6B, RAB8A, RAB8B, RABAC1, RABEP1, RABGEF1, RAC1, RAC3, RALA, RALBP1, RAMP1, RANBP6, RAP1A, RAP1B, RAP2A, RAPGEF2, RAPGEF4, RASGRF1, RASGRF2, RBMX, RDX, RELA, RELN, RGS12, RGS14, RGS4, RGS7, RGS7BP, RGS9, RHEB, RHOA, RHOB, RHOG, RIMBP2, RIMS1, RIMS2, RIMS3, RIMS4, RMDN3, RNF220, RNF34, ROCK1, ROCK2, ROGDI, RPH3A, RPL10, RPL11, RPL12, RPL13, RPL13A, RPL14, RPL15, RPL17, RPL18, RPL18A, RPL19, RPL21, RPL22, RPL23, RPL23A, RPL24, RPL26, RPL27, RPL27A, RPL28, RPL29, RPL3, RPL30, RPL31, RPL32, RPL34, RPL35, RPL35A, RPL36, RPL36A, RPL37A, RPL38, RPL4, RPL5, RPL6, RPL7, RPL7A, RPL8, RPL9, RPLP0, RPLP1, RPLP2, RPS10, RPS11, RPS12, RPS13, RPS14, RPS15, RPS15A, RPS16, RPS17, RPS18, RPS19, RPS2, RPS20, RPS21, RPS23, RPS24, RPS25, RPS26, RPS27A, RPS28, RPS3, RPS4X, RPS5, RPS6, RPS6KA1, RPS6KA4, RPS6KA5, RPS6KB1, RPS6KC1, RPS7, RPS8, RPS9, RPSA, RTN3, RTN4, RTN4R, S1PR1, S1PR5, SACM1L, SAMD4A, SARM1, SCAMP1, SCAMP5, SCG2, SCN1A, SCN2A, SCN8A, SCRIB, SCRN1, SDC2, SDCBP, SEC22B, SEMA3A, SEMA4B, SEMA4C, SEMA4D, SEMA4F, SEMA7A, SENP7, SEPTIN11, SEPTIN2, SEPTIN3, SEPTIN4, SEPTIN5, SEPTIN6, SEPTIN7, SEPTIN8, SEPTIN9, SEZ6L, SFPQ, SGIP1, SGTA, SH3GL1, SH3GL2, SH3GL3, SH3GLB2, SH3KBP1, SHANK1, SHANK2, SHANK3, SHARPIN, SHISA6, SHISA7, SHISA9, SIGMAR1, SIPA1L1, SIPA1L2, SIPA1L3, SIRT2, SKP1, SLC10A4, SLC12A5, SLC16A1, SLC16A7, SLC17A5, SLC17A6, SLC17A7, SLC17A8, SLC18A2, SLC1A1, SLC1A2, SLC1A6, SLC22A2, SLC24A2, SLC29A1, SLC2A3, SLC2A4, SLC30A1, SLC30A3, SLC32A1, SLC3A2, SLC4A8, SLC6A1, SLC6A11, SLC6A17, SLC6A2, SLC6A3, SLC6A4, SLC6A6, SLC6A7, SLC6A8, SLC6A9, SLC8A1, SLC8A2, SLC8A3, SLC9A6, SLIT2, SLITRK1, SLITRK2, SLITRK3, SLITRK4, SLITRK5, SNAP23, SNAP25, SNAP29, SNAP47, SNAP91, SNAPIN, SNCA, SNCB, SNPH, SNX1, SNX14, SNX16, SNX27, SNX4, SNX6, SNX9, SORCS3, SORT1, SOS1, SPARC, SPARCL1, SPTAN1, SPTBN1, SQSTM1, SRC, SRCIN1, SRGAP2, SRGAP3, SRPK2, SST, STAT3, STAU1, STAU2, STK38, STK38L, STON2, STRN, STRN3, STRN4, STX12, STX16, STX1A, STX1B, STX3, STX4, STX6, STXBP1, STXBP5, STXBP5L, SUMO1, SUMO2, SUMO3, SUSD4, SV2A, SV2B, SV2C, SVOP, SWAP70, SYN1, SYN2, SYN3, SYNCRIP, SYNDIG1, SYNE1, SYNGAP1, SYNGR1, SYNGR3, SYNJ2, SYNPO, SYNPR, SYP, SYPL1, SYT1, SYT10, SYT11, SYT12, SYT17, SYT2, SYT3, SYT4, SYT6, SYT7, SYT9, TAC1, TACR1, TAGLN3, TAMALIN, TANC1, TANC2, TAOK2, TBC1D24, TBC1D2B, TCN1, TENM1, TENM4, TERF2, TFRC, THY1, TLN2, TMEM108, TMEM163, TMEM230, TMEM240, TMUB1, TNC, TNIK, TNK2, TNR, TPD52, TPRG1L, TRAF6, TRAPPC4, TRIM3, TRIM47, TRIM9, TRIO, TRPC5, TSC1, TSPAN7, TSPOAP1, TTYH1, TUBB, TUBB2B, TUFM, UBE2I, UBE2M, UBE2N, UBE2V1, UBE3A, UBE3B, UNC13A, UNC13B, UNC13C, USP14, USP46, USP5, USP8, USP9X, VAC14, VAMP1, VAMP2, VAMP3, VAMP4, VAMP7, VANGL2, VAPA, VASP, VCP, VCPIP1, VDAC1, VEZT, VGF, VLDLR, VPS11, VPS18, VPS26B, VPS29, VPS33B, VPS35, VPS45, VPS52, VTI1A, WASF1, WASF2, WASF3, WASL, WDR1, WDR7, WFS1, WLS, WNK1, WNT5A, WWC1, YBX1, YBX3, YES1, YWHAE, YWHAG, YWHAH, YWHAQ, YWHAZ, ZDHHC17, ZDHHC2, ZDHHC5, ZDHHC8

Column: 42003_2026_10190_MOESM5_ESM.xlsx-colon_SV_SynGO-gene_hgnc_id; 42003_2026_10190_MOESM5_ESM.xlsx-colon_SV_SynGO-gene_symbol; 42003_2026_10190_MOESM5_ESM.xlsx-colon_SV_SynGO-gene_hgnc_id_1; 42003_2026_10190_MOESM5_ESM.xlsx-colon_SV_SynGO-gene_symbol_1; 42003_2026_10190_MOESM5_ESM.xlsx-colon_SN_SynGO-gene_hgnc_id; and 3 more
Genes (1042): AAK1, ABHD17A, ABHD17B, ABHD17C, ABHD6, ABI1, ABI2, ABI3, ABL1, ABLIM1, ABR, ACHE, ACTB, ACTBL2, ACTG1, ACTN1, ACTN2, ACTN4, ACTR2, ACTR3, ADAM10, ADD1, ADD2, ADRA2A, AFDN, AGAP1, AGAP2, AGO2, AGRN, AKAP1, AKAP12, AKAP7, AKAP9, AKR1A1, AKT1, ALDOC, ALK, ALS2, AMPH, ANK3, ANKS1B, ANO1, ANO6, ANP32E, ANXA1, ANXA5, AP1B1, AP1G1, AP1G2, AP1M1, AP1S1, AP1S2, AP2A1, AP2A2, AP2B1, AP2M1, AP2S1, AP3B2, AP3D1, AP3M1, AP3M2, AP3S1, AP3S2, APBA1, APH1A, APLP2, APOA4, APOE, APP, APPL1, ARF1, ARF4, ARF6, ARFGAP1, ARFGAP3, ARFGEF2, ARHGAP12, ARHGAP22, ARHGAP32, ARHGAP39, ARHGAP44, ARHGDIA, ARHGEF2, ARHGEF7, ARL6IP5, ARL8A, ARL8B, ARPC1A, ARPC2, ARPC3, ARPC5, ARPC5L, ARRB1, ARRB2, ASAP1, ASIC2, ATAD1, ATG16L1, ATG5, ATG7, ATG9A, ATM, ATP1A3, ATP2B1, ATP2B2, ATP2B4, ATP6AP1, ATP6AP2, ATP6V0A1, ATP6V0D1, ATP6V1A, ATP6V1B2, ATP6V1C1, ATP6V1D, ATP6V1E1, ATP6V1F, ATP6V1G1, ATP6V1G2, ATP6V1H, ATP8A1, BAIAP2, BCAS1, BCL2L1, BCR, BEGAIN, BIN1, BLOC1S1, BLOC1S6, BLTP1, BRAF, BRSK1, BTBD9, C1QA, C1QB, C1QC, CACNA1B, CACNA1C, CACNA2D1, CACNA2D2, CACNB1, CACNB2, CADM1, CADM2, CADM3, CADM4, CADPS, CADPS2, CALB1, CALB2, CALCRL, CALM2, CALR, CAMK1, CAMK2A, CAMK2B, CAMK2D, CAMK2G, CANX, CAP1, CAP2, CAPN1, CAPN2, CAPRIN1, CAPZB, CASK, CASP3, CASR, CBLB, CC2D1A, CD2AP, CD44, CD47, CDC42, CDH1, CDH11, CDH13, CDH2, CDH6, CDK16, CDK5, CELSR3, CFL1, CHD4, CHMP2B, CHMP4B, CHRM1, CHRM2, CLASP2, CLCN3, CLMP, CLPTM1, CLSTN1, CLTB, CLTC, CLU, CNN3, CNNM2, CNR1, CNRIP1, CNTN1, CNTNAP1, CNTNAP2, COMT, CORO1A, CORO1B, CPEB3, CPEB4, CPLX2, CPNE4, CPSF2, CRELD1, CRIPT, CRK, CRKL, CRMP1, CRTC1, CSNK2B, CTBP1, CTBP2, CTNNA2, CTNNB1, CTNND1, CTNND2, CTSD, CTTN, CTTNBP2, CUL3, CXADR, CYFIP1, CYFIP2, CYLD, CYTH1, CYTH2, DAAM1, DAG1, DAGLA, DAPK1, DBN1, DBNL, DCLK1, DCX, DDX3X, DGCR8, DGKE, DGKQ, DGKZ, DIAPH1, DIP2A, DIXDC1, DLG1, DLG2, DLG3, DLG4, DLG5, DLGAP1, DLGAP4, DMD, DMTN, DMXL2, DNAJB1, DNAJC5, DNAJC6, DNM1, DNM1L, DNM2, DNM3, DNMBP, DOCK1, DOCK10, DOCK4, DPP6, DPYSL2, DPYSL3, DPYSL5, DROSHA, DSTN, DTNB, DTNBP1, DVL1, DVL3, DYNLL2, EEA1, EEF1A1, EEF1A2, EEF1D, EEF2, EEF2K, EFNB1, EFNB2, EFR3A, EGFR, EGLN1, EHD1, EIF1AX, EIF2B2, EIF2S1, EIF2S2, EIF3A, EIF3B, EIF3D, EIF3E, EIF3F, EIF3I, EIF3L, EIF4A3, EIF4B, EIF4E, EIF4EBP2, EIF4G1, EIF4G2, EIF4G3, EIF5, EIF5A, EIF5B, EIF6, ELAVL1, ELAVL4, ELMO1, ENAH, EPB41L1, EPB41L3, EPHA4, EPHA7, EPHB1, EPHB2, EPN1, EPN2, EPS15, EPS15L1, EPS8, ERBB2, ERBIN, ERC1, ERC2, EXOC2, EXOC3, EXOC4, EXOC7, EZR, FAAH, FABP5, FARP1, FBXL20, FBXO45, FCHO2, FGA, FGB, FGFR1, FGG, FKBP1A, FLNA, FLOT1, FLOT2, FLRT3, FMNL2, FRMPD4, FUBP1, FUS, FXR1, FXYD6, FYN, FZD1, FZD5, GABARAP, GABBR1, GABRA1, GAP43, GAPDH, GDA, GDI1, GDI2, GIPC1, GIT1, GIT2, GNA11, GNA13, GNAI1, GNAI2, GNAO1, GNAQ, GNAS, GNAZ, GNB1, GNB2, GNB4, GNB5, GNG12, GNG2, GNG3, GNG4, GNG7, GPC1, GPC4, GPC6, GPHN, GPM6A, GPSM2, GRB2, GRIPAP1, GRK2, GRK3, GRN, GRP, GSK3B, GUCY1A1, GUCY1B1, HABP4, HAP1, HAPLN1, HIP1, HIP1R, HNRNPA0, HNRNPA1, HNRNPA2B1, HNRNPA3, HNRNPAB, HNRNPD, HNRNPF, HNRNPH1, HNRNPH2, HNRNPK, HNRNPL, HNRNPLL, HNRNPM, HNRNPU, HNRNPUL1, HNRNPUL2, HOMER1, HOMER3, HPCA, HRAS, HSP90AA1, HSPA8, IGF1R, IGSF21, IGSF8, IGSF9, IL1RAP, INA, INPP4A, IQGAP1, IQSEC1, IQSEC2, IQSEC3, ITGA2, ITGA3, ITGA5, ITGA8, ITGB1, ITGB3, ITGB4, ITGB5, ITPKA, ITPR1, ITPR3, ITSN1, JAK2, KALRN, KCNAB2, KCND3, KCNMA1, KCNN2, KCTD12, KCTD16, KIF1B, KIF21A, KIF21B, KIF2A, KIF2C, KIF3A, KIF3B, KIF5A, KIF5B, KIF5C, KIFAP3, KPNA1, KPNA2, LAMA2, LAMA4, LAMA5, LAMB2, LAMP1, LASP1, LATS1, LCK, LIN7A, LIN7B, LIN7C, LMAN1, LNX1, LPAR1, LRP1, LRP4, LRP8, LRRC7, LRRK2, LYN, LZTS3, MADD, MAGI1, MAGI3, MAL2, MAP1A, MAP1B, MAP1LC3A, MAP2, MAP2K1, MAPK1, MAPK10, MAPK14, MAPK3, MAPK8, MAPK9, MARCKS, MARCKSL1, MARK1, MARK2, MCTP2, MECP2, MGLL, MIB1, MIB2, MINK1, MKLN1, MLF2, MOB4, MPP1, MPP2, MRTFA, MRTFB, MTOR, MYH10, MYLK, MYO5A, MYO6, MYO9A, NAE1, NAPA, NAPB, NAPEPLD, NAPG, NBEA, NCAM1, NCAM2, NCDN, NCKAP1, NCKIPSD, NCS1, NCSTN, NECAP1, NECTIN1, NECTIN3, NEDD4, NEDD4L, NEDD8, NEFH, NEFL, NEFM, NEGR1, NEO1, NF1, NGDN, NGEF, NGFR, NLGN2, NLGN3, NOS1, NOS1AP, NOTCH1, NOTCH2, NPTN, NR3C1, NRGN, NRP1, NRP2, NRXN3, NSF, NTM, NTN1, NUDT3, NUMB, NUMBL, NWD2, OGT, OPHN1, OSBPL2, OTOF, P2RX7, P2RY1, PABPC1, PACSIN1, PACSIN2, PAFAH1B1, PAK2, PALM, PARK7, PARN, PCBP1, PCBP2, PDE4A, PDLIM4, PDLIM5, PENK, PFN1, PFN2, PGRMC2, PHACTR1, PHB1, PHB2, PHF24, PI4K2A, PIAS1, PICALM, PIK3C3, PIN1, PIP5K1C, PJA2, PLAT, PLCB1, PLCB3, PLCG1, PLEKHG5, PLG, PLS3, PLXNA1, PLXNA4, PLXNB1, PLXND1, PODXL, PORCN, PPA2, PPFIA2, PPFIA3, PPFIBP2, PPM1H, PPP1CA, PPP1CC, PPP1R1B, PPP1R9B, PPP2CA, PPP2R1A, PPP2R1B, PPP2R2A, PPP3CA, PPP3CB, PPP3CC, PPP3R1, PPT1, PRAF2, PRKACA, PRKAR1A, PRKAR1B, PRKAR2B, PRKCA, PRKCB, PRKCD, PRKCE, PRKCI, PRKCZ, PRMT8, PRNP, PRRT2, PRUNE2, PSD3, PSEN2, PTEN, PTK2, PTK2B, PTN, PTPN1, PTPN23, PTPRA, PTPRD, PTPRF, PTPRN2, PTPRS, PTPRZ1, PUM2, PURA, QKI, RAB10, RAB11A, RAB11B, RAB11FIP3, RAB11FIP5, RAB14, RAB17, RAB18, RAB1A, RAB1B, RAB21, RAB27B, RAB2A, RAB33B, RAB35, RAB3A, RAB3B, RAB3C, RAB4A, RAB4B, RAB5A, RAB5B, RAB5C, RAB6A, RAB6B, RAB7A, RAB8A, RAB8B, RABAC1, RABEP1, RABGEF1, RAC1, RALA, RALBP1, RAMP1, RANBP6, RAP1A, RAP1B, RAP2A, RAPGEF2, RASGRF2, RBMX, RDX, RELA, RELB, RELN, RGS14, RGS7, RHEB, RHOA, RHOB, RHOG, RIMS1, RMDN3, RNF138, RNF34, ROCK1, ROCK2, ROGDI, RPL10, RPL11, RPL12, RPL13, RPL13A, RPL14, RPL15, RPL17, RPL18, RPL18A, RPL19, RPL21, RPL22, RPL23, RPL23A, RPL24, RPL26, RPL27, RPL27A, RPL28, RPL29, RPL3, RPL30, RPL31, RPL32, RPL34, RPL35, RPL35A, RPL36, RPL36A, RPL37A, RPL38, RPL4, RPL5, RPL6, RPL7, RPL7A, RPL8, RPL9, RPLP0, RPLP2, RPS10, RPS11, RPS12, RPS13, RPS14, RPS15, RPS15A, RPS16, RPS17, RPS18, RPS19, RPS2, RPS20, RPS21, RPS23, RPS24, RPS25, RPS26, RPS27A, RPS28, RPS3, RPS4X, RPS5, RPS6, RPS6KA1, RPS6KA4, RPS6KA5, RPS6KB1, RPS6KC1, RPS7, RPS8, RPS9, RPSA, RTN3, RTN4, S1PR2, SACM1L, SAMD4A, SARM1, SCAMP1, SCAMP5, SCG2, SCN2A, SCRIB, SCRN1, SDC2, SDCBP, SEC22B, SEMA4B, SEMA4C, SEMA4D, SEMA7A, SENP7, SEPTIN11, SEPTIN2, SEPTIN3, SEPTIN4, SEPTIN5, SEPTIN6, SEPTIN7, SEPTIN8, SEPTIN9, SFPQ, SGIP1, SGTA, SH3GL1, SH3GL2, SH3GL3, SH3GLB2, SH3KBP1, SHANK1, SHANK2, SHANK3, SHARPIN, SHISA6, SIGMAR1, SIPA1L1, SIPA1L2, SIPA1L3, SIRT2, SKP1, SLC12A5, SLC16A1, SLC16A7, SLC17A5, SLC17A7, SLC1A1, SLC1A2, SLC29A1, SLC2A3, SLC2A4, SLC30A1, SLC3A2, SLC6A11, SLC6A2, SLC6A6, SLC6A8, SLC6A9, SLC8A1, SLC8A2, SLC9A6, SNAP23, SNAP25, SNAP29, SNAP47, SNAP91, SNAPIN, SNCA, SNCB, SNX1, SNX14, SNX16, SNX27, SNX4, SNX6, SNX9, SORT1, SOS1, SPARC, SPARCL1, SPTAN1, SPTBN1, SQSTM1, SRC, SRGAP2, SRGAP3, SRPK2, SST, STAT3, STAU1, STAU2, STK38, STK38L, STON2, STRN, STRN3, STRN4, STX12, STX16, STX1A, STX1B, STX3, STX4, STX6, STXBP1, STXBP5, SUMO1, SUMO2, SUMO3, SV2A, SV2B, SV2C, SWAP70, SYN1, SYN2, SYN3, SYNCRIP, SYNDIG1, SYNE1, SYNGAP1, SYNGR1, SYNGR3, SYNJ2, SYNPO, SYP, SYPL1, SYT1, SYT11, SYT17, SYT2, SYT6, SYT7, SYT9, TAC1, TAGLN3, TANC1, TANC2, TAOK2, TBC1D2, TBC1D24, TBC1D2B, TENM4, TENT2, TERF2, TFRC, THY1, TLN2, TMEM230, TMUB1, TNC, TNIK, TNK2, TPD52, TPRG1L, TRAF6, TRAPPC4, TRIM3, TRIM47, TRIO, TSC1, TSPAN7, TUBB, TUBB2B, TUFM, UBA52, UBE2I, UBE2M, UBE2N, UBE2V1, UBE3A, UBE3B, UNC13B, UNC13C, USP14, USP46, USP5, USP8, USP9X, VAC14, VAMP2, VAMP3, VAMP4, VAMP7, VANGL2, VAPA, VASP, VCP, VCPIP1, VDAC1, VEZT, VGF, VLDLR, VPS11, VPS18, VPS26B, VPS29, VPS33B, VPS35, VPS45, VPS52, VTI1A, WASF1, WASF2, WASF3, WASL, WDR1, WDR7, WFS1, WLS, WNK1, WNT5A, WWC1, YBX1, YBX3, YES1, YWHAE, YWHAG, YWHAH, YWHAQ, YWHAZ, ZDHHC17, ZDHHC5

Column: 42003_2026_10190_MOESM5_ESM.xlsx-colon_SV_SynGO-your_genelist_input_1; 42003_2026_10190_MOESM5_ESM.xlsx-colon_SN_SynGO-your_genelist_input_1
Genes (1042): AAK1, ABHD17A, ABHD17B, ABHD17C, ABHD6, ABI1, ABI2, ABI3, ABL1, ABLIM1, ABR, ACHE, ACTB, ACTBL2, ACTG1, ACTN1, ACTN2, ACTN4, ACTR2, ACTR3, ADAM10, ADD1, ADD2, ADRA2A, AFDN, AGAP1, AGAP2, AGO2, AGRN, AKAP1, AKAP12, AKAP7, AKAP9, AKR1A1, AKT1, ALDOC, ALK, ALS2, AMPH, ANK3, ANKS1B, ANO1, ANO6, ANP32E, ANXA1, ANXA5, AP1B1, AP1G1, AP1G2, AP1M1, AP1S1, AP1S2, AP2A1, AP2A2, AP2B1, AP2M1, AP2S1, AP3B2, AP3D1, AP3M1, AP3M2, AP3S1, AP3S2, APBA1, APH1A, APLP2, APOA4, APOE, APP, APPL1, ARF1, ARF4, ARF6, ARFGAP1, ARFGAP3, ARFGEF2, ARHGAP12, ARHGAP22, ARHGAP32, ARHGAP39, ARHGAP44, ARHGDIA, ARHGEF2, ARHGEF7, ARL6IP5, ARL8A, ARL8B, ARPC1A, ARPC2, ARPC3, ARPC5, ARPC5L, ARRB1, ARRB2, ASAP1, ASIC2, ATAD1, ATG16L1, ATG5, ATG7, ATG9A, ATM, ATP1A3, ATP2B1, ATP2B2, ATP2B4, ATP6AP1, ATP6AP2, ATP6V0A1, ATP6V0D1, ATP6V1A, ATP6V1B2, ATP6V1C1, ATP6V1D, ATP6V1E1, ATP6V1F, ATP6V1G1, ATP6V1G2, ATP6V1H, ATP8A1, BAIAP2, BCAS1, BCL2L1, BCR, BEGAIN, BIN1, BLOC1S1, BLOC1S6, BLTP1, BRAF, BRSK1, BTBD9, C1QA, C1QB, C1QC, CACNA1B, CACNA1C, CACNA2D1, CACNA2D2, CACNB1, CACNB2, CADM1, CADM2, CADM3, CADM4, CADPS, CADPS2, CALB1, CALB2, CALCRL, CALM2, CALR, CAMK1, CAMK2A, CAMK2B, CAMK2D, CAMK2G, CANX, CAP1, CAP2, CAPN1, CAPN2, CAPRIN1, CAPZB, CASK, CASP3, CASR, CBLB, CC2D1A, CD2AP, CD44, CD47, CDC42, CDH1, CDH11, CDH13, CDH2, CDH6, CDK16, CDK5, CELSR3, CFL1, CHD4, CHMP2B, CHMP4B, CHRM1, CHRM2, CLASP2, CLCN3, CLMP, CLPTM1, CLSTN1, CLTB, CLTC, CLU, CNN3, CNNM2, CNR1, CNRIP1, CNTN1, CNTNAP1, CNTNAP2, COMT, CORO1A, CORO1B, CPEB3, CPEB4, CPLX2, CPNE4, CPSF2, CRELD1, CRIPT, CRK, CRKL, CRMP1, CRTC1, CSNK2B, CTBP1, CTBP2, CTNNA2, CTNNB1, CTNND1, CTNND2, CTSD, CTTN, CTTNBP2, CUL3, CXADR, CYFIP1, CYFIP2, CYLD, CYTH1, CYTH2, DAAM1, DAG1, DAGLA, DAPK1, DBN1, DBNL, DCLK1, DCX, DDX3X, DGCR8, DGKE, DGKQ, DGKZ, DIAPH1, DIP2A, DIXDC1, DLG1, DLG2, DLG3, DLG4, DLG5, DLGAP1, DLGAP4, DMD, DMTN, DMXL2, DNAJB1, DNAJC5, DNAJC6, DNM1, DNM1L, DNM2, DNM3, DNMBP, DOCK1, DOCK10, DOCK4, DPP6, DPYSL2, DPYSL3, DPYSL5, DROSHA, DSTN, DTNB, DTNBP1, DVL1, DVL3, DYNLL2, EEA1, EEF1A1, EEF1A2, EEF1D, EEF2, EEF2K, EFNB1, EFNB2, EFR3A, EGFR, EGLN1, EHD1, EIF1AX, EIF2B2, EIF2S1, EIF2S2, EIF3A, EIF3B, EIF3D, EIF3E, EIF3F, EIF3I, EIF3L, EIF4A3, EIF4B, EIF4E, EIF4EBP2, EIF4G1, EIF4G2, EIF4G3, EIF5, EIF5A, EIF5B, EIF6, ELAVL1, ELAVL4, ELMO1, ENAH, EPB41L1, EPB41L3, EPHA4, EPHA7, EPHB1, EPHB2, EPN1, EPN2, EPS15, EPS15L1, EPS8, ERBB2, ERBIN, ERC1, ERC2, EXOC2, EXOC3, EXOC4, EXOC7, EZR, FAAH, FABP5, FARP1, FBXL20, FBXO45, FCHO2, FGA, FGB, FGFR1, FGG, FKBP1A, FLNA, FLOT1, FLOT2, FLRT3, FMNL2, FRMPD4, FUBP1, FUS, FXR1, FXYD6, FYN, FZD1, FZD5, GABARAP, GABBR1, GABRA1, GAP43, GAPDH, GDA, GDI1, GDI2, GIPC1, GIT1, GIT2, GNA11, GNA13, GNAI1, GNAI2, GNAO1, GNAQ, GNAS, GNAZ, GNB1, GNB2, GNB4, GNB5, GNG12, GNG2, GNG3, GNG4, GNG7, GPC1, GPC4, GPC6, GPHN, GPM6A, GPSM2, GRB2, GRIPAP1, GRK2, GRK3, GRN, GRP, GSK3B, GUCY1A1, GUCY1B1, HABP4, HAP1, HAPLN1, HIP1, HIP1R, HNRNPA0, HNRNPA1, HNRNPA2B1, HNRNPA3, HNRNPAB, HNRNPD, HNRNPF, HNRNPH1, HNRNPH2, HNRNPK, HNRNPL, HNRNPLL, HNRNPM, HNRNPU, HNRNPUL1, HNRNPUL2, HOMER1, HOMER3, HPCA, HRAS, HSP90AA1, HSPA8, IGF1R, IGSF21, IGSF8, IGSF9, IL1RAP, INA, INPP4A, IQGAP1, IQSEC1, IQSEC2, IQSEC3, ITGA2, ITGA3, ITGA5, ITGA8, ITGB1, ITGB3, ITGB4, ITGB5, ITPKA, ITPR1, ITPR3, ITSN1, JAK2, KALRN, KCNAB2, KCND3, KCNMA1, KCNN2, KCTD12, KCTD16, KIF1B, KIF21A, KIF21B, KIF2A, KIF2C, KIF3A, KIF3B, KIF5A, KIF5B, KIF5C, KIFAP3, KPNA1, KPNA2, LAMA2, LAMA4, LAMA5, LAMB2, LAMP1, LASP1, LATS1, LCK, LIN7A, LIN7B, LIN7C, LMAN1, LNX1, LPAR1, LRP1, LRP4, LRP8, LRRC7, LRRK2, LYN, LZTS3, MADD, MAGI1, MAGI3, MAL2, MAP1A, MAP1B, MAP1LC3A, MAP2, MAP2K1, MAPK1, MAPK10, MAPK14, MAPK3, MAPK8, MAPK9, MARCKS, MARCKSL1, MARK1, MARK2, MCTP2, MECP2, MGLL, MIB1, MIB2, MINK1, MKLN1, MLF2, MOB4, MPP1, MPP2, MRTFA, MRTFB, MTOR, MYH10, MYLK, MYO5A, MYO6, MYO9A, NAE1, NAPA, NAPB, NAPEPLD, NAPG, NBEA, NCAM1, NCAM2, NCDN, NCKAP1, NCKIPSD, NCS1, NCSTN, NECAP1, NECTIN1, NECTIN3, NEDD4, NEDD4L, NEDD8, NEFH, NEFL, NEFM, NEGR1, NEO1, NF1, NGDN, NGEF, NGFR, NLGN2, NLGN3, NOS1, NOS1AP, NOTCH1, NOTCH2, NPTN, NR3C1, NRGN, NRP1, NRP2, NRXN3, NSF, NTM, NTN1, NUDT3, NUMB, NUMBL, NWD2, OGT, OPHN1, OSBPL2, OTOF, P2RX7, P2RY1, PABPC1, PACSIN1, PACSIN2, PAFAH1B1, PAK2, PALM, PARK7, PARN, PCBP1, PCBP2, PDE4A, PDLIM4, PDLIM5, PENK, PFN1, PFN2, PGRMC2, PHACTR1, PHB1, PHB2, PHF24, PI4K2A, PIAS1, PICALM, PIK3C3, PIN1, PIP5K1C, PJA2, PLAT, PLCB1, PLCB3, PLCG1, PLEKHG5, PLG, PLS3, PLXNA1, PLXNA4, PLXNB1, PLXND1, PODXL, PORCN, PPA2, PPFIA2, PPFIA3, PPFIBP2, PPM1H, PPP1CA, PPP1CC, PPP1R1B, PPP1R9B, PPP2CA, PPP2R1A, PPP2R1B, PPP2R2A, PPP3CA, PPP3CB, PPP3CC, PPP3R1, PPT1, PRAF2, PRKACA, PRKAR1A, PRKAR1B, PRKAR2B, PRKCA, PRKCB, PRKCD, PRKCE, PRKCI, PRKCZ, PRMT8, PRNP, PRRT2, PRUNE2, PSD3, PSEN2, PTEN, PTK2, PTK2B, PTN, PTPN1, PTPN23, PTPRA, PTPRD, PTPRF, PTPRN2, PTPRS, PTPRZ1, PUM2, PURA, QKI, RAB10, RAB11A, RAB11B, RAB11FIP3, RAB11FIP5, RAB14, RAB17, RAB18, RAB1A, RAB1B, RAB21, RAB27B, RAB2A, RAB33B, RAB35, RAB3A, RAB3B, RAB3C, RAB4A, RAB4B, RAB5A, RAB5B, RAB5C, RAB6A, RAB6B, RAB8A, RAB8B, RABAC1, RABEP1, RABGEF1, RAC1, RALA, RALBP1, RAMP1, RANBP6, RAP1A, RAP1B, RAP2A, RAPGEF2, RASGRF2, RBMX, RDX, RELA, RELB, RELN, RGS14, RGS7, RHEB, RHOA, RHOB, RHOG, RIMS1, RMDN3, RNF138, RNF34, ROCK1, ROCK2, ROGDI, RPL10, RPL11, RPL12, RPL13, RPL13A, RPL14, RPL15, RPL17, RPL18, RPL18A, RPL19, RPL21, RPL22, RPL23, RPL23A, RPL24, RPL26, RPL27, RPL27A, RPL28, RPL29, RPL3, RPL30, RPL31, RPL32, RPL34, RPL35, RPL35A, RPL36, RPL36A, RPL37A, RPL38, RPL4, RPL5, RPL6, RPL7, RPL7A, RPL8, RPL9, RPLP0, RPLP2, RPS10, RPS11, RPS12, RPS13, RPS14, RPS15, RPS15A, RPS16, RPS17, RPS18, RPS19, RPS2, RPS20, RPS21, RPS23, RPS24, RPS25, RPS26, RPS27A, RPS28, RPS3, RPS4X, RPS5, RPS6, RPS6KA1, RPS6KA4, RPS6KA5, RPS6KB1, RPS6KC1, RPS7, RPS8, RPS9, RPSA, RTN3, RTN4, S1PR2, SACM1L, SAMD4A, SARM1, SCAMP1, SCAMP5, SCG2, SCN2A, SCRIB, SCRN1, SDC2, SDCBP, SEC22B, SEMA4B, SEMA4C, SEMA4D, SEMA7A, SENP7, SEPTIN11, SEPTIN2, SEPTIN3, SEPTIN4, SEPTIN5, SEPTIN6, SEPTIN7, SEPTIN8, SEPTIN9, SFPQ, SGIP1, SGTA, SH3GL1, SH3GL2, SH3GL3, SH3GLB2, SH3KBP1, SHANK1, SHANK2, SHANK3, SHARPIN, SHISA6, SIGMAR1, SIPA1L1, SIPA1L2, SIPA1L3, SIRT2, SKP1, SLC12A5, SLC16A1, SLC16A7, SLC17A5, SLC17A7, SLC1A1, SLC1A2, SLC29A1, SLC2A3, SLC2A4, SLC30A1, SLC3A2, SLC6A11, SLC6A2, SLC6A6, SLC6A8, SLC6A9, SLC8A1, SLC8A2, SLC9A6, SNAP23, SNAP25, SNAP29, SNAP47, SNAP91, SNAPIN, SNCA, SNCB, SNX1, SNX14, SNX16, SNX27, SNX4, SNX6, SNX9, SORT1, SOS1, SPARC, SPARCL1, SPTAN1, SPTBN1, SQSTM1, SRC, SRGAP2, SRGAP3, SRPK2, SST, STAT3, STAU1, STAU2, STK38, STK38L, STON2, STRN, STRN3, STRN4, STX12, STX16, STX1A, STX1B, STX3, STX4, STX6, STXBP1, STXBP5, SUMO1, SUMO2, SUMO3, SV2A, SV2B, SV2C, SWAP70, SYN1, SYN2, SYN3, SYNCRIP, SYNDIG1, SYNE1, SYNGAP1, SYNGR1, SYNGR3, SYNJ2, SYNPO, SYP, SYPL1, SYT1, SYT11, SYT17, SYT2, SYT6, SYT7, SYT9, TAC1, TAGLN3, TANC1, TANC2, TAOK2, TBC1D2, TBC1D24, TBC1D2B, TCN1, TENM4, TENT2, TERF2, TFRC, THY1, TLN2, TMEM230, TMUB1, TNC, TNIK, TNK2, TPD52, TPRG1L, TRAF6, TRAPPC4, TRIM3, TRIM47, TRIO, TSC1, TSPAN7, TUBB, TUBB2B, TUFM, UBA52, UBE2I, UBE2M, UBE2N, UBE2V1, UBE3A, UBE3B, UNC13B, UNC13C, USP14, USP46, USP5, USP8, USP9X, VAC14, VAMP2, VAMP3, VAMP4, VAMP7, VANGL2, VAPA, VASP, VCP, VCPIP1, VDAC1, VEZT, VGF, VLDLR, VPS11, VPS18, VPS26B, VPS29, VPS33B, VPS35, VPS45, VPS52, VTI1A, WASF1, WASF2, WASF3, WASL, WDR1, WDR7, WFS1, WLS, WNK1, WNT5A, WWC1, YBX1, YBX3, YES1, YWHAE, YWHAG, YWHAH, YWHAQ, YWHAZ, ZDHHC17, ZDHHC5
